Paper: PMC12650408
Gene lists read by software from the paper's tables and supplementary files (Rummagene). Names were converted to human gene symbols, whatever the organism studied; row order is not kept.

Column: biomedicines-13-02817.nxml-Table_2-Gene_Name
Genes (18): CXCL14 IFNG ITGA2 CD160 MST1R GZMH HLA-G NT5E XCL2 CREB5 C2 MARCO CCL27 CFD ITGAM C6 MRC1 SIGLEC1
